Paper: PMC9762551
Gene lists read by software from the paper's tables and supplementary files (Rummagene). Names were converted to human gene symbols, whatever the organism studied; row order is not kept.

Column: DataSheet_1.xlsx-Sheet1-gene
Caption: . The all-positive expressed markers (log2FC > 1) are shown in Figure 2B and **Supplementary Table S1**  Click here for additional data file
Genes (881): A2M, ABCA10, ABCA6, ABCA8, ABCA9, ABCC9, ABI3BP, ABL2, ABLIM1, ACKR3, ACTA2, ACTG2, ADAM12, ADAMTS1, ADAMTS2, ADAMTS4, ADAMTS6, ADAMTS9, ADAMTSL2, ADGRA2, ADGRF5, ADH1B, ADIRF, ADM, ADRA2A, AEBP1, AGR2, AGT, AKAP12, AKR1C1, AKR1C3, ALDH1A1, ALDH1A3, ALDH1B1, ALDH2, AMIGO2, AMY2A, ANGPT2, ANGPTL1, ANGPTL2, ANGPTL4, ANK2, ANKRD28, ANKRD36C, ANKRD37, ANO1, ANTXR1, ANXA2, APCDD1, APOC1, APOD, APOE, AQP1, AREG, ARHGAP15, ARHGDIB, ARID5B, ARL4A, ARL4C, ARPC1B, ART4, ASPN, ATF3, ATF5, ATP1B1, ATP2B1, B4GALT1, BAG3, BAIAP2, BASP1, BHLHE40, BIRC3, BNIP3, BOC, BRI3, BST2, BTG1, BTG2, C11orf96, C12orf75, C16orf89, C19orf33, C1QTNF3, C1QTNF4, C1QTNF6, C1R, C1S, C1orf122, C1orf56, C2, C3, C5orf46, C7, CA12, CADM1, CADPS, CALB2, CALD1, CAPN6, CAV1, CAVIN2, CBLN4, CBX6, CCDC102B, CCDC3, CCDC71L, CCDC80, CCL11, CCL19, CCL2, CCL21, CCL26, CCN1, CCN2, CCN5, CCND1, CD248, CD34, CD44, CD55, CD81, CD82, CD9, CD99, CDC42EP3, CDH11, CDKN1A, CDKN1C, CDKN2A, CDKN2B, CDO1, CEBPB, CEBPD, CELA2A, CELA3A, CELA3B, CEMIP, CES1, CFB, CFD, CFH, CFTR, CHMP1B, CHN1, CHRDL1, CHRDL2, CILP, CILP2, CKAP4, CKB, CKS2, CLDN1, CLDN11, CLDN4, CLEC2B, CLMN, CLPS, CLSTN2, CLSTN3, CLU, CMIP, CNN1, CNTN1, COL10A1, COL11A1, COL12A1, COL14A1, COL15A1, COL18A1, COL1A1, COL1A2, COL21A1, COL3A1, COL4A1, COL4A2, COL4A4, COL5A1, COL5A2, COL5A3, COL6A1, COL6A2, COL6A3, COL7A1, COL8A1, COL8A2, COLEC11, COLEC12, COMP, COPZ2, COTL1, COXFA4L2, COXFA4L3, CPA1, CPA2, CPB1, CPE, CPVL, CPXM1, CPXM2, CRABP2, CREB3L1, CREB5, CREM, CRIP1, CRISPLD1, CRISPLD2, CRYAB, CSRNP1, CSRP1, CSRP2, CST1, CST2, CST3, CST7, CTHRC1, CTRB1, CTRB2, CTRC, CTSC, CTSH, CTSK, CXCL12, CXCL14, CXCL2, CXCL3, CXCL8, CXCR4, CYGB, CYP1B1, CYP26A1, DCN, DDIT3, DDIT4, DEPP1, DEPTOR, DERL3, DHRS3, DIO2, DIRAS3, DKK1, DKK3, DLX5, DNAJA1, DNAJB1, DPEP1, DPT, DRC11, DSG2, DUSP1, DUSP10, DUSP2, DUSP4, DUSP5, EBF1, EBF2, ECRG4, EDIL3, EDNRA, EDNRB, EFEMP1, EFHD2, EGFL6, EGLN3, EGR1, EGR2, EGR3, EIF4A3, ELL2, ELN, EMILIN1, EMP1, EMP3, ENC1, ENG, ENO1, ENO2, ENPEP, ENPP1, ENTHD1, ENTPD1, EPAS1, EPCAM, EPHA3, EPSTI1, EPYC, ERO1A, ERRFI1, EVI2A, EZR, F10, F13A1, F2R, F2RL2, F3, FABP4, FABP5, FAM13C, FAM20C, FBLN1, FBLN2, FBLN5, FBN1, FBXO32, FCER1G, FGF7, FGL2, FIBIN, FILIP1, FILIP1L, FKBP11, FKBP5, FLNA, FMO1, FMO2, FMO3, FN1, FNDC1, FOS, FOSB, FOSL1, FOXO1, FOXS1, FRZB, FST, FSTL1, FSTL3, FTH1, FXYD1, FXYD2, FXYD3, FXYD6, FZD1, G0S2, GADD45A, GALNT15, GAPDH, GAS1, GAS6, GBP1, GEM, GFRA1, GGT5, GJA1, GJB2, GLUL, GMFG, GOLM1, GP2, GPBAR1, GPC1, GPC3, GPC6, GPM6B, GPNMB, GPRC5A, GPX2, GPX3, GREM1, GRP, GSN, H1-0, H1-10, H2AZ1, H4C3, HAND2, HAS1, HAS2, HBEGF, HCFC1R1, HERPUD1, HES1, HEYL, HHIP, HIF3A, HILPDA, HLA-DPA1, HLA-DPB1, HLA-DRA, HLA-DRB1, HLX, HMGA1, HOMER1, HOPX, HSD11B1, HSD17B6, HSPA1A, HSPA1B, HSPA8, HSPB6, HSPB8, HTRA1, HTRA3, ICAM1, ID1, ID2, ID3, ID4, IER2, IER3, IFI27, IFI35, IFI44, IFI44L, IFI6, IFIT1, IFIT3, IFITM1, IGF1, IGF2, IGFBP2, IGFBP3, IGFBP4, IGFBP5, IGFBP6, IGFBP7, IGFL2, IGLL5, IL32, IL33, IL34, IL6, IL7R, INHBA, INMT, INS, IQGAP2, IRF1, IRF7, ISG15, ISLR, ISM1, ITGA1, ITGA11, ITGA5, ITGBL1, ITIH5, ITM2A, JUN, JUNB, JUND, KCND3, KCNE4, KCNJ8, KCNMA1, KCNMB1, KDELR3, KDM6B, KIAA0040, KLF2, KLF4, KLF6, KLK1, KLK4, KRT18, KRT19, KRT7, KRT8, LAMA2, LAMC3, LAMP5, LAP3, LBH, LCN2, LDHA, LDLR, LEPR, LGALS1, LGALS3, LGR5, LHFPL6, LIF, LMCD1, LMNA, LMOD1, LOX, LOXL1, LOXL2, LRRC15, LRRC17, LRRC32, LRRC59, LRRN3, LTBP1, LTBP2, LTBP4, LUM, LXN, LYZ, LZTS1, MAF, MAFB, MAFF, MAP1B, MARCKSL1, MATN2, MATN3, MCAM, MCL1, MDK, MEDAG, MEST, MFAP2, MFAP4, MFAP5, MGP, MGST1, MIF, MLLT11, MME, MMP11, MMP13, MMP14, MMP19, MMP2, MMP23B, MMP28, MMP7, MMP9, MOXD1, MRPS6, MSLN, MT-ATP6, MT-CO1, MT-CO2, MT-CO3, MT-CYB, MT-ND1, MT-ND2, MT-ND3, MT-ND4, MT-ND5, MT1A, MT1E, MT1F, MT1G, MT1M, MT1X, MT2A, MTHFD2, MTUS1, MUC1, MUC6, MX2, MXRA5, MXRA8, MYC, MYH11, MYH9, MYL9, MYLK, NAAA, NAMPT, NBL1, NDRG1, NDRG2, NEGR1, NES, NEXN, NFATC1, NFATC2, NFIA, NFIB, NFKBIA, NFKBIZ, NGFR, NHERF2, NMB, NME1, NOTCH3, NOVA1, NPR3, NR1D1, NR2F1, NR2F2, NR4A1, NR4A2, NR4A3, NREP, NRXN2, NTM, NTRK2, NUAK1, OAF, OAS1, OAS3, OCIAD2, ODC1, OGN, OLFML2B, OLFML3, OMD, OSR1, OSR2, P4HA2, PAG1, PALLD, PAMR1, PAPPA, PCOLCE, PCSK1N, PCSK5, PDGFD, PDGFRA, PDGFRB, PDGFRL, PDK4, PDLIM3, PDPN, PDZK1IP1, PERP, PGAM1, PGF, PGK1, PHLDA1, PHLDA2, PHLDA3, PI16, PID1, PIM1, PIM3, PKM, PLA2G1B, PLA2G2A, PLAAT4, PLAC9, PLAT, PLAU, PLAUR, PLIN2, PLK2, PLN, PLOD1, PLPP3, PLTP, PLVAP, PLXDC1, PMAIP1, PMEPA1, PNLIP, PNRC1, PODN, POSTN, PPIC, PPP1R14A, PPP1R15A, PPY, PRDM1, PRELP, PREX2, PRICKLE1, PROCR, PRSS1, PRSS23, PRSS3, PSD3, PTCH1, PTGDS, PTGER3, PTGES, PTGIR, PTGIS, PTGS2, PTHLH, PTK7, PTN, PTP4A1, PTP4A3, PTPRS, PTX3, PXDN, PYCR1, RAMP1, RAPGEF5, RARRES1, RARRES2, RASD1, RASL11B, RBP1, RBP4, RCAN1, RDH10, REG1A, REG1B, REL, RERG, RGCC, RGS1, RGS16, RGS2, RGS3, RGS4, RGS5, RHOB, RIN2, RND3, RPL17, RPL22L1, RPS2, RPS4Y1, RSAD2, RSPO3, RUNX2, S100A10, S100A4, S100A9, S1PR3, SAA1, SAMD11, SAMHD1, SAT1, SCARA3, SCARA5, SCD, SCG2, SCG5, SCN7A, SCRG1, SCT, SDC1, SDC2, SEC13, SELENOP, SEMA3C, SEMA3D, SEMA6A, SEPTIN11, SERPINA1, SERPINE1, SERPINE2, SERPINF1, SERPING1, SERPINH1, SEZ6L2, SFRP1, SFRP2, SFRP4, SFTA2, SGCA, SGIP1, SGK1, SH3BGRL3, SHISA2, SIK1, SIRAL2, SLC12A8, SLC16A3, SLC19A2, SLC20A1, SLC29A1, SLC2A1, SLC2A3, SLC38A5, SLC40A1, SLC4A4, SLC6A6, SLCO3A1, SLIT2, SLIT3, SLPI, SMIM22, SMOC2, SMYD3, SNAI2, SNCG, SOCS2, SOCS3, SOD2, SOD3, SORBS2, SOX11, SOX4, SOX6, SPARC, SPARCL1, SPHK1, SPINK1, SPINT2, SPOCK1, SPON2, SPP1, SPRY1, SRGN, SRM, SRPX, STAT1, STC1, STEAP1, STEAP4, STMN1, STMN2, STRA6, SUGCT, SULF1, SULF2, SUSD2, SVEP1, SVIL, SYCN, SYNPO2, TACSTD2, TAGLN, TBX2, TBX3, TCF21, TCF4, TCIM, TDRD3, TFF1, TFF2, TFPI, TFPI2, TGFB3, TGFBI, TGM2, THAP2, THBS1, THBS2, THBS4, THSD4, THY1, TIMP1, TIMP3, TINAGL1, TM4SF1, TMEM100, TMEM119, TMEM158, TMEM176A, TMEM176B, TMEM204, TMT1A, TNC, TNFAIP3, TNFAIP6, TNFAIP8, TNFRSF12A, TNFRSF21, TNFSF10, TNFSF13B, TNXB, TPI1, TPM1, TPM2, TPPP3, TRAF4, TRIB1, TRIB3, TSC22D1, TSHZ2, TSPAN8, TUBA1A, TUBA1B, TUBA1C, TUBB2A, TUBB4B, TWIST1, TXNIP, UAP1, UBE2L6, UBE2S, UPP1, UQCC5, VAMP8, VCAM1, VCAN, VEGFA, VIM, VMP1, VPS37B, WDR74, WFDC2, WNT2, WNT5A, XBP1, ZBTB16, ZC3H12A, ZFAND2A, ZFP36, ZFP36L2, ZMAT3, ZNF503
